Paper: PMC13694873
Source: Rummagene, which extracts columns of genes from supplementary tables. Genes are given as human symbols even where the study used another organism, and not in the table's order.

Column: mmc1.pdf-1-Gene; mmc3.pdf-12-Gene
Genes (8): ACTB, BCL2, CDC25C, GAPDH, HMBS, PGK1, TFRC, TP53

Column: mmc1.pdf-7-Antigen; mmc3.pdf-18-Antigen
Genes (10): CCR2, CD22, CD4, CD69, EGFR, ERBB2, HAVCR2, LAG3, SELL, TFRC
